Gene lists read by software from the paper's tables and supplementary files (Rummagene). Names were converted to human gene symbols, whatever the organism studied; row order is not kept.

Genes (5): MID1, MSR1, TREM1, CD68, CD163
Column: oncotarget-07-34217.nxml--Markers
Caption: screened and irrelevant results were excluded as shown in the search flow diagram (Figure **1**)  Characteristics of eligible studiesOSCD68CD163CD204CD68+iNOS/CD206CD68/CD204CD68+HLA–DR/CD163TREM1

Paper: PMC5085150
